Source: Rummagene, which extracts columns of genes from supplementary tables. Genes are given as human symbols even where the study used another organism, and not in the table's order.

Genes (17): IL5, IL13, HGF, IL4, CXCL9, CXCL10, IL6, IL15, CCL5, IL2, EGF, IL10, IL17A, IL7, CCL2, VEGFA, FGF2
Column: mmc1.pdf-5-Table_S4_UPN_479_Serum_Cytokine_Analysis_pg_mL_Related_to_Figure_4; mmc2.pdf-82-Table_S4_UPN_479_Serum_Cytokine_Analysis_pg_mL_Related_to_Figure_4

Paper: PMC12432350
